Source: Rummagene, which extracts columns of genes from supplementary tables. Genes are given as human symbols even where the study used another organism, and not in the table's order.

Genes (62): ADGRG1 ALOX5AP AMIGO2 AMZ1 ANGPTL4 ANKRD34B ANXA8L1 BMF C1orf146 CCDC184 COL16A1 COL4A4 COL5A1 COL7A1 CORO2B CRISPLD2 CSF1R CYTH1 DACT1 DNER DOCK2 DOK7 EPHB2 ERG FAP FOXS1 FSTL3 GRM4 HES1 HHIP ID1 ID3 IGFBP3 ITGA11 ITGB6 JUNB KANK4 LFNG LPCAT2 LRRC32 LTBP2 MEGF6 MRC2 MYOZ1 NKAIN4 NOX4 PID1 PIK3IP1 PLPP4 PMEPA1 PPP1R14C PROC PTPRE SERPINE1 SGCG SLC46A3 SMAD7 SNAI1 ST6GAL2 TGFBI UCN2 VNN2
Column: Table1.xlsx-Supplementary_Table_S1-GeneSymbol

Genes (8): CPA3 DCDC2 KRTAP4-8 LAD1 MPP4 NLRP10 PLEKHS1 TSSK1B
Column: Table1.xlsx-Supplementary_Table_S2-GeneSymbol

Genes (9): ALOX5AP ANGPTL4 ERG FOXS1 ID3 ITGB6 NKAIN4 PLPP4 PROC
Column: Table1.xlsx-Supplementary_Table_S3-GeneSymbol

Genes (21): ALOX5AP ANGPTL4 ANKRD34B ANXA8L1 COL4A4 CSF1R ERG FOXS1 HES1 ID1 ID3 ITGA11 ITGB6 LRRC32 NKAIN4 NOX4 PLPP4 PROC SERPINE1 SGCG SMAD7
Column: Table1.xlsx-Supplementary_Table_S5-GeneSymbol

Paper: PMC11513391
